Gene lists read by software from the paper's tables and supplementary files (Rummagene). Names were converted to human gene symbols, whatever the organism studied; row order is not kept.

Genes (10): ATP5PF, F10, F11, F12, F2, F3, F5, F7, F8, F9
Column: v1.xml-Table_1-Flour_ID

Paper: PMC13572246
